Gene lists read by software from the paper's tables and supplementary files (Rummagene). Names were converted to human gene symbols, whatever the organism studied; row order is not kept.

Genes (9): ANGPT1, ANGPT2, CD34, CDH1, HIF1A, PDGFA, PECAM1, VHL, VWF
Column: cancers-11-00979.nxml--mRNA
Caption: towards an increase with a higher MVD, but this did not reach statistical significance (**Table 2**)  mRNA expression of angiogenesis-related genes in relation to MVD (n = 28)VEGF-AVEGF-BVEGF-CHIF1AVHLANGPT1ANGPT2PDGFACD34CDH1PECAM1VWF

Paper: PMC6678109
